Gene lists read by software from the paper's tables and supplementary files (Rummagene). Names were converted to human gene symbols, whatever the organism studied; row order is not kept.

Genes (5): MMP2, MMP9, SERPINF1, GFAP, VEGFA
Column: fncel-14-00157.nxml--Target_gene
Caption: quantitative real-time polymerase chain reaction (qRT-PCR) using 0.3 μM forward and reverse oligonucleotide primers (**Table 2**)  Primers used for quantitative real-time polymerase chain reaction (qRT-PCR) in this studyiNOSIL1βTNFαMMP2MMP9GFAPVEGFPEDF18S

Paper: PMC7289067
